Gene lists read by software from the paper's tables and supplementary files (Rummagene). Names were converted to human gene symbols, whatever the organism studied; row order is not kept.

Genes (343): A2ML1, ABCC8, ABCD4, ABCF3, ACIN1, ACSS1, ADAMTS7, ADAMTSL5, ADHFE1, AHNAK, AHNAK2, AIP, AMOTL1, ANKIB1, ANKRD31, ANKRD36C, ANXA3, ANXA6, AP2M1, ARFGEF3, ARHGAP45, ARHGEF25, ARHGEF9, ARID1B, ARMC2, ASIC1, ATP13A5, ATP2B4, B3GNT4, B4GALNT1, BAD, BAG4, BAHD1, BAIAP3, BCAR3, BCL6, BMP8A, BMPR1B, BPI, BPIFB6, C12orf56, C14orf39, C1orf21, C2CD3, C5orf24, CACNA1A, CACNA2D4, CADM1, CAMTA1, CARM1, CASP1, CATSPERD, CCDC102B, CCDC22, CD109, CDK11B, CEP290, CEP85L, CHCHD6, CHRNA5, CIMAP1C, CIMIP2A, CLDN11, CLEC17A, CLEC4A, CMBL, CNN3, COG2, COX10, CPED1, CRACR2A, CRYGB, CSMD3, CTDSPL, CYFIP2, CYP11B2, CYP2S1, DDX25, DDX46, DGKI, DGKZ, DHX35, DIABLO, DISC1, DLG2, DNAH12, DNAH7, DNAI1, DNAJB9, DOCK9, DOP1A, DYNC1I1, EFCAB6, EIF2D, ELAPOR2, ENDOV, ENO3, ENOX1, EP400, EPHB2, ERBB3, ETV1, EWSR1, EXOC4, EYS, FAH, FAM110B, FAM76A, FASTKD4, FAT4, FBXO39, FER, FGD4, FGF14, FNTA, FOXP3, FPGT-TNNI3K, FRG2C, FSIP2, GAPVD1, GDPD5, GLIS1, GML, GNPDA2, GNPTG, GNS, GOLGA6L2, GPR135, GPR137, GPR68, GRK4, GSTM2, GSTM4, GUCY1A2, GUF1, GYG2, H1-5, H2AC16, H2AC6, H2BC15, H3C11, HDAC4, HHLA1, HPSE, HTR1A, IFRD1, IGF1, IGFN1, IKBKE, IKZF3, IL15RA, IL33, IRGQ, ISYNA1, ITGAE, ITPKA, KANK1, KATNIP, KAZN, KCNH6, KCNK4, KDM7A, KLHDC3, KLK5, KRT18, KRT2, KRT74, KRT8, KRTAP20-2, LAMA1, LRFN1, LRRC27, LRRC46, LRRC72, LSM1, LTF, LTK, MACF1, MAP3K14, MEGF8, MEX3C, MGAT4C, MMP13, MOK, MPPED1, MRPL15, MUC12, MUC3A, MUTYH, MYCBP2, MYH6, MYO5A, MYO5B, NAALADL1, NBPF8, NCKAP1, NDRG1, NDRG4, NELFB, NEUROD4, NOP14, NOTCH1, NPIPA8, NR4A2, NRIP3, NRXN2, NXPE2, NYNRIN, ODAD4, ONECUT1, OR4X2, OR52E8, OR6C6, ORM1, ORM2, OSBPL8, OTOGL, PARP4, PC, PCDH8, PCDHA1, PCDHA10, PCDHA11, PCDHA2, PCDHA3, PCDHA4, PCDHA5, PCDHA6, PCDHA7, PCDHA8, PCDHA9, PDE1B, PDHA2, PFN1, PHF21B, PI4KA, PIK3CD, PITPNM1, PKD1L3, PKP3, PLAAT1, PLEKHA5, PLS1, PLXNA1, PNPLA8, POGZ, PPM1L, PPP1R1A, PRAMEF1, PRDM14, PRKCH, PRKD2, PRKDC, PRR5L, PSG1, PSMB4, PTPRF, PXDNL, RAC2, RALYL, RANBP3, RAPGEF4, RASA1, RASSF5, RBFOX1, RHPN1, RLIG1, RNASE9, RNF167, RPS6KA2, RRP36, SCEL, SCRN2, SECISBP2L, SEMA3A, SHD, SIGIRR, SLC10A4, SLC15A5, SLC1A1, SLC22A12, SLC25A15, SLC44A3, SLC46A2, SLC4A2, SLC6A11, SNX2, SORBS2, SPATA31F1, SPMIP8, SRGAP1, SRRM5, SSBP4, STAB2, STPG3, SYCP2, TBC1D2, TBC1D26, TCF4, TEKT1, TERB2, TESK2, TFDP1, THAP5, THEM4, THOC1, TMEM52B, TMIGD2, TNNI3K, TRANK1, TRIM33, TRIM5, TSPAN9, TSR3, TTC39B, TTLL4, TUBA3C, TYR, UNC5D, USP14, USP2, USP28, USP6, VRTN, VSIG10L2, VWCE, YBX3, ZAR1, ZBP1, ZBTB7C, ZC3H4, ZEB2, ZFHX3, ZIC1, ZIC4, ZMAT5, ZNF404, ZNF576, ZNF592, ZNF687, ZNF792, ZNF823, ZP2
Column: BLOODA_ADV-2023-012291-mmc2.xlsx-SUDHL4_SNV_replicate1-SYMBOL

Genes (345): A2ML1, ABCC8, ABCD4, ABCF3, ACIN1, ACSS1, ADAMTS7, ADAMTSL5, ADHFE1, AHNAK, AHNAK2, AIP, AMOTL1, ANKIB1, ANKRD31, ANKRD36C, ANXA3, ANXA6, AP2M1, ARFGEF3, ARHGAP45, ARHGEF25, ARHGEF9, ARID1B, ARMC2, ASIC1, ATP13A5, ATP2B4, B3GNT4, B4GALNT1, BAD, BAG4, BAHD1, BAIAP3, BCAR3, BCL6, BMP8A, BMPR1B, BPI, BPIFB6, C12orf56, C14orf39, C1orf21, C2CD3, C5orf24, CACNA1A, CACNA2D4, CADM1, CAMTA1, CARM1, CASP1, CATSPERD, CCDC102B, CCDC22, CD109, CDK11B, CEP290, CEP85L, CHCHD6, CHRNA5, CIMAP1C, CIMIP2A, CLDN11, CLEC17A, CLEC4A, CMBL, CNN3, COG2, COX10, CPED1, CRACR2A, CRYGB, CSMD3, CTDSPL, CYFIP2, CYP11B2, CYP2S1, DDX25, DDX46, DGKI, DGKZ, DHX35, DIABLO, DISC1, DLG2, DNAH12, DNAH7, DNAI1, DNAJB9, DOCK9, DOP1A, DYNC1I1, EFCAB6, EIF2D, ELAPOR2, ENDOV, ENO3, ENOX1, EP400, EPHB2, ERBB3, ETV1, EWSR1, EXOC4, EYS, FAH, FAM110B, FAM76A, FASTKD4, FAT4, FBXO39, FER, FGD4, FGF14, FNTA, FOXP3, FPGT-TNNI3K, FRG2C, FSIP2, GAPVD1, GARS1, GDPD5, GLIS1, GML, GNPDA2, GNPTG, GNS, GOLGA6L2, GPR135, GPR137, GPR68, GRK4, GSTM2, GSTM4, GUCY1A2, GUF1, GYG2, H1-5, H2AC16, H2AC6, H2BC15, H2BC4, H3C11, HDAC4, HHLA1, HPSE, HTR1A, IFRD1, IGF1, IGFN1, IKBKE, IKZF3, IL15RA, IL33, IRGQ, ISYNA1, ITGAE, ITPKA, KANK1, KATNIP, KAZN, KCNH6, KCNK4, KDM7A, KLHDC3, KLK5, KRT18, KRT2, KRT74, KRT8, KRTAP20-2, LAMA1, LRFN1, LRRC27, LRRC46, LRRC72, LSM1, LTF, LTK, MACF1, MAP3K14, MEGF8, MEX3C, MGAT4C, MMP13, MOK, MPPED1, MRPL15, MUC12, MUC3A, MUTYH, MYCBP2, MYH6, MYO5A, MYO5B, NAALADL1, NBPF8, NCKAP1, NDRG1, NDRG4, NELFB, NEUROD4, NOP14, NOTCH1, NPIPA8, NR4A2, NRIP3, NRXN2, NXPE2, NYNRIN, ODAD4, ONECUT1, OR4X2, OR52E8, OR6C6, ORM1, ORM2, OSBPL8, OTOGL, PARP4, PC, PCDH8, PCDHA1, PCDHA10, PCDHA11, PCDHA2, PCDHA3, PCDHA4, PCDHA5, PCDHA6, PCDHA7, PCDHA8, PCDHA9, PDE1B, PDHA2, PFN1, PHF21B, PI4KA, PIK3CD, PITPNM1, PKD1L3, PKP3, PLAAT1, PLEKHA5, PLS1, PLXNA1, PNPLA8, POGZ, PPM1L, PPP1R1A, PRAMEF1, PRDM14, PRKCH, PRKD2, PRKDC, PRR5L, PSG1, PSMB4, PTPRF, PXDNL, RAC2, RALYL, RANBP3, RAPGEF4, RASA1, RASSF5, RBFOX1, RHPN1, RLIG1, RNASE9, RNF167, RPS6KA2, RRP36, SCEL, SCRN2, SECISBP2L, SEMA3A, SHD, SIGIRR, SLC10A4, SLC15A5, SLC1A1, SLC22A12, SLC25A15, SLC44A3, SLC46A2, SLC4A2, SLC6A11, SNX2, SORBS2, SPATA31F1, SPMIP8, SRGAP1, SRRM5, SSBP4, STAB2, STPG3, SYCP2, TBC1D2, TBC1D26, TCF4, TEKT1, TERB2, TESK2, TFDP1, THAP5, THEM4, THOC1, TMEM52B, TMIGD2, TNNI3K, TRANK1, TRIM33, TRIM5, TSPAN9, TSR3, TTC39B, TTLL4, TUBA3C, TYR, UNC5D, USP14, USP2, USP28, USP6, VRTN, VSIG10L2, VWCE, YBX3, ZAR1, ZBP1, ZBTB7C, ZC3H4, ZEB2, ZFHX3, ZIC1, ZIC4, ZMAT5, ZNF404, ZNF576, ZNF592, ZNF687, ZNF792, ZNF823, ZP2
Column: BLOODA_ADV-2023-012291-mmc2.xlsx-SUDHL4_SNV_replicate1-Gene

Genes (335): A2ML1, ABCC8, ABCD4, ABCF3, ACIN1, ACSS1, ADAMTS7, ADAMTSL5, ADHFE1, AHNAK, AHNAK2, AIP, AMOTL1, ANKIB1, ANKRD31, ANKRD36C, ANXA3, ANXA6, AP2M1, ARFGEF3, ARHGAP45, ARHGEF25, ARHGEF9, ARMC2, ASIC1, ATP13A5, ATP2B4, B3GNT4, B4GALNT1, BAD, BAG4, BAHD1, BAIAP3, BCAR3, BCL6, BMP8A, BMPR1B, BPI, BPIFB6, C12orf56, C14orf39, C1orf21, C2CD3, C5orf24, CACNA1A, CACNA2D4, CADM1, CAMTA1, CASP1, CATSPERD, CCDC102B, CCDC22, CD109, CDK11B, CEP290, CEP85L, CHCHD6, CHRNA5, CIMAP1C, CIMIP2A, CLDN11, CLEC17A, CLEC4A, CMBL, CNN3, COG2, COX10, CPED1, CRACR2A, CRYGB, CSMD3, CTDSPL, CYFIP2, CYP11B2, DDX25, DDX46, DGKI, DGKZ, DHX35, DIABLO, DISC1, DLG2, DNAH12, DNAH7, DNAI1, DNAJB9, DOCK9, DOP1A, EFCAB6, EIF2D, ELAPOR2, ENDOV, ENO3, ENOX1, EP400, EPHB2, ERBB3, ETV1, EWSR1, EXOC4, EYS, FAH, FAM76A, FASTKD4, FAT4, FBXO39, FER, FGD4, FGF14, FNTA, FOXP3, FPGT-TNNI3K, FRG2C, FSIP2, GAPVD1, GARS1, GDPD5, GLIS1, GML, GNPDA2, GNPTG, GNS, GOLGA6L2, GPR135, GPR137, GPR68, GRK4, GSTM2, GSTM4, GUCY1A2, GUF1, GYG2, H1-5, H2AC16, H2AC6, H2BC15, H2BC4, H3C11, HDAC4, HHLA1, HPSE, HTR1A, IFRD1, IGF1, IGFN1, IKBKE, IKZF3, IL15RA, IL33, IRGQ, ISYNA1, ITGAE, ITPKA, KANK1, KATNIP, KAZN, KCNH6, KCNK4, KDM7A, KLHDC3, KLK5, KRT18, KRT2, KRT74, KRT8, KRTAP20-2, LAMA1, LRFN1, LRRC27, LRRC46, LRRC72, LSM1, LTF, LTK, MACF1, MAP3K14, MEGF8, MEX3C, MMP13, MOK, MPPED1, MRPL15, MUC12, MUC3A, MUTYH, MYCBP2, MYH6, MYO5A, MYO5B, NAALADL1, NBPF8, NCKAP1, NDRG1, NDRG4, NELFB, NEUROD4, NOP14, NOTCH1, NPIPA8, NR4A2, NRIP3, NRXN2, NXPE2, NYNRIN, ODAD4, ONECUT1, OR4X2, OR52E8, OR6C6, ORM1, ORM2, OSBPL8, OTOGL, PC, PCDH8, PCDHA1, PCDHA10, PCDHA11, PCDHA2, PCDHA3, PCDHA4, PCDHA5, PCDHA6, PCDHA7, PCDHA8, PCDHA9, PDE1B, PDHA2, PFN1, PHF21B, PI4KA, PIK3CD, PITPNM1, PKD1L3, PKP3, PLAAT1, PLEKHA5, PLS1, PLXNA1, PNPLA8, POGZ, PPM1L, PPP1R1A, PRAMEF1, PRDM14, PRKCH, PRKD2, PRKDC, PRR5L, PSG1, PSMB4, PTPRF, PXDNL, RAC2, RALYL, RAPGEF4, RASA1, RASSF5, RBFOX1, RHPN1, RLIG1, RNASE9, RNF167, RPS6KA2, RRP36, SCEL, SCRN2, SECISBP2L, SEMA3A, SHD, SIGIRR, SLC10A4, SLC15A5, SLC1A1, SLC22A12, SLC25A15, SLC44A3, SLC46A2, SLC4A2, SLC6A11, SNX2, SORBS2, SPMIP8, SRGAP1, SRRM5, SSBP4, STAB2, STPG3, SYCP2, TBC1D2, TBC1D26, TCF4, TEKT1, TERB2, TESK2, TFDP1, THAP5, THEM4, THOC1, TMEM52B, TMIGD2, TNNI3K, TRANK1, TRIM33, TRIM5, TSPAN9, TSR3, TTC39B, TTLL4, TUBA3C, TYR, UNC5D, USP14, USP2, USP28, VRTN, VSIG10L2, VWCE, YBX3, ZAR1, ZBP1, ZBTB7C, ZC3H4, ZEB2, ZFHX3, ZIC1, ZIC4, ZMAT5, ZNF404, ZNF576, ZNF592, ZNF687, ZNF792, ZNF823, ZP2
Column: BLOODA_ADV-2023-012291-mmc2.xlsx-SUDHL4_SNV_replicate1-HGNC_ID

Genes (341): A2ML1, ABCC8, ABCD4, ACSS1, ACTN2, ADCK5, ADGRE5, AGA, AHNAK, ALPK3, AMZ1, ANKIB1, ANKRD31, ANKRD36C, ANXA3, ANXA6, ARFGEF3, ARHGAP8, ARMC2, ASB8, ASPHD1, ATP13A5, ATP2B4, ATP6V0A4, ATP6V0D2, B4GALT2, BAHD1, BCAR3, BECN2, BMP8A, BPI, C14orf39, C1orf21, C2CD3, CACNA1A, CALCR, CASP1, CATSPERD, CCDC102B, CCDC184, CCDC24, CCDC7, CD109, CDH3, CEP290, CEP85, CEP85L, CHCHD6, CHCT1, CHRNA2, CIMAP1C, CLEC17A, CLEC4A, CLYBL, CMBL, CNN3, COL24A1, COX10, CPSF1, CRACR2A, CRYGB, CRYGN, CSNK2A1, CTDSPL, CYFIP2, CYP11B2, CYP2S1, DAAM2, DAZAP1, DCN, DDX25, DERA, DHX35, DISC1, DLG2, DNAH12, DNAH7, DNMT1, DOCK9, DSP, DYNC1I1, EEF1A2, EIF2D, ELAPOR2, ENDOV, ENO3, EP400, EPHA2, EPHB2, ERBB3, ETV1, EWSR1, EXOC4, EYS, FAH, FAM186B, FAT4, FBXO39, FER, FGD4, FNTA, FPGT-TNNI3K, FRG2C, FRY, FSIP2, GAGE2E, GAPVD1, GDPD5, GML, GNA12, GNS, GPR135, GSDMA, GSTM2, GSTM4, GUCY1A2, GYG2, H1-5, H2AC16, H2AC6, H2BC15, H3C11, HDAC4, HHLA1, HTR1A, IDH3G, IGF1, IGFN1, IGSF8, IGSF9B, IKZF4, IL33, INTS1, ITGA2, ITGAE, ITGAX, ITPKA, ITPRIPL1, KANK1, KAZN, KCNH2, KCNH6, KCNJ18, KCNJ9, KCTD13, KDM7A, KIF21A, KLHL14, KRT18, KRT2, KRT74, KRT8, KRTAP13-3, KRTAP13-4, KRTAP20-2, L3HYPDH, LRFN1, LRIG3, LRRC14, LRRC27, LRRC46, LRRC72, LTF, LTK, MACF1, MATN4, MCCC1, MEGF8, MEX3C, MIER2, MOK, MRPL15, MTA3, MTMR6, MTRF1, MUC12, MUC19, MUC3A, MYCBP2, MYO5B, NAALADL1, NCKAP1, NDRG1, NDRG4, NPAS3, NR4A2, NRCAM, NRIP1, NRIP3, NRXN1, NRXN2, NUP153, NXPE2, ODAD4, OPA1, OR4X2, OR52E8, OR6C6, ORM1, ORM2, OSBPL8, OTOGL, PARP4, PCARE, PCDHA1, PCDHA10, PCDHA11, PCDHA2, PCDHA3, PCDHA4, PCDHA5, PCDHA6, PCDHA7, PCDHA8, PCDHA9, PDE1B, PFN1, PHF21B, PHLPP1, PIK3C3, PIK3CD, PIWIL3, PKD1L3, PLAAT1, PLEKHA5, PLEKHG3, PLIN4, PLS1, PLXNB3, POM121C, PPM1L, PPP1R1A, PRAMEF1, PRDM14, PRKCH, PRKDC, PRPF40B, PRR5-ARHGAP8, PRR5L, PRRC1, PSMD3, PTEN, PTGER3, PTPRE, PTPRF, PURB, PXDNL, RALYL, RAPGEF4, RASA1, RASSF5, RBPJL, RECQL4, RHPN1, RLIG1, RNASE9, RNF167, RPAP1, RPS15, RPS6KA2, RPSA, RUSF1, S1PR2, SCCPDH, SCEL, SCRN2, SEMA3A, SEMA3C, SH3BGRL3, SHANK3, SHISA5, SLC1A1, SLC22A14, SLC33A2, SLC44A3, SLC46A2, SLC6A11, SLC6A9, SLC9A2, SNX2, SORCS1, SPATA6L, SPOPL, SRGAP1, SRPK3, ST6GALNAC6, STAB2, STIP1, SUN3, SYCP2, SYNGR2, SYT10, TBC1D26, TCF4, TEKT1, TERB2, THEM4, THOC1, TK1, TMEM132D, TMEM235, TMEM52B, TNNI3K, TOGARAM2, TRANK1, TRIM33, TRIM5, TRIM51, TSHZ3, TSLIG1, TSPAN9, TTC17, TTC39B, TTLL6, TUBA3C, TUBB8B, TYR, UBXN11, UNC5D, USP14, USP28, USP32, VAC14, VRTN, VSIG10L2, WDHD1, WDR86, YBX3, ZBP1, ZBTB7C, ZC3H4, ZEB2, ZHX3, ZIC1, ZIC4, ZMAT5, ZNF404, ZNF687, ZNF701, ZNF813, ZP2
Column: BLOODA_ADV-2023-012291-mmc2.xlsx-SUDHL4_SNV_replicate2-SYMBOL

Genes (342): A2ML1, ABCC8, ABCD4, ACSS1, ACTN2, ADCK5, ADGRE5, AGA, AHNAK, ALPK3, AMZ1, ANKIB1, ANKRD31, ANKRD36C, ANXA3, ANXA6, ARFGEF3, ARHGAP8, ARMC2, ASB8, ASPHD1, ATP13A5, ATP2B4, ATP6V0A4, ATP6V0D2, B4GALT2, BAHD1, BCAR3, BECN2, BMP8A, BPI, C14orf39, C1orf21, C2CD3, CACNA1A, CALCR, CASP1, CATSPERD, CCDC102B, CCDC184, CCDC24, CCDC7, CD109, CDH3, CEP290, CEP85, CEP85L, CHCHD6, CHCT1, CHRNA2, CIMAP1C, CLEC17A, CLEC4A, CLYBL, CMBL, CNN3, COL24A1, COX10, CPSF1, CRACR2A, CRYGB, CRYGN, CSNK2A1, CTDSPL, CYFIP2, CYP11B2, CYP2S1, DAAM2, DAZAP1, DCN, DDX25, DERA, DHX35, DISC1, DLG2, DNAH12, DNAH7, DNMT1, DOCK9, DSP, DYNC1I1, EEF1A2, EIF2D, ELAPOR2, ENDOV, ENO3, EP400, EPHA2, EPHB2, ERBB3, ETV1, EWSR1, EXOC4, EYS, FAH, FAM186B, FAT4, FBXO39, FER, FGD4, FNTA, FPGT-TNNI3K, FRG2C, FRY, FSIP2, GAGE12B, GAPVD1, GDPD5, GML, GNA12, GNS, GPR135, GSDMA, GSTM2, GSTM4, GUCY1A2, GYG2, H1-5, H2AC16, H2AC6, H2BC15, H2BC4, H3C11, HDAC4, HHLA1, HTR1A, IDH3G, IGF1, IGFN1, IGSF8, IGSF9B, IKZF4, IL33, INTS1, ITGA2, ITGAE, ITGAX, ITPKA, ITPRIPL1, KANK1, KAZN, KCNH2, KCNH6, KCNJ18, KCNJ9, KCTD13, KDM7A, KIF21A, KLHL14, KRT18, KRT2, KRT74, KRT8, KRTAP13-3, KRTAP13-4, KRTAP20-2, L3HYPDH, LRFN1, LRIG3, LRRC14, LRRC27, LRRC46, LRRC72, LTF, LTK, MACF1, MATN4, MCCC1, MEGF8, MEX3C, MIER2, MOK, MRPL15, MTA3, MTMR6, MTRF1, MUC12, MUC19, MUC3A, MYCBP2, MYO5B, NAALADL1, NCKAP1, NDRG1, NDRG4, NPAS3, NR4A2, NRCAM, NRIP1, NRIP3, NRXN1, NRXN2, NUP153, NXPE2, ODAD4, OPA1, OR4X2, OR52E8, OR6C6, ORM1, ORM2, OSBPL8, OTOGL, PARP4, PCARE, PCDHA1, PCDHA10, PCDHA11, PCDHA2, PCDHA3, PCDHA4, PCDHA5, PCDHA6, PCDHA7, PCDHA8, PCDHA9, PDE1B, PFN1, PHF21B, PHLPP1, PIK3C3, PIK3CD, PIWIL3, PKD1L3, PLAAT1, PLEKHA5, PLEKHG3, PLIN4, PLS1, PLXNB3, POM121C, PPM1L, PPP1R1A, PRAMEF1, PRDM14, PRKCH, PRKDC, PRPF40B, PRR5-ARHGAP8, PRR5L, PRRC1, PSMD3, PTEN, PTGER3, PTPRE, PTPRF, PURB, PXDNL, RALYL, RAPGEF4, RASA1, RASSF5, RBPJL, RECQL4, RHPN1, RLIG1, RNASE9, RNF167, RPAP1, RPS15, RPS6KA2, RPSA, RUSF1, S1PR2, SCCPDH, SCEL, SCRN2, SEMA3A, SEMA3C, SH3BGRL3, SHANK3, SHISA5, SLC1A1, SLC22A14, SLC33A2, SLC44A3, SLC46A2, SLC6A11, SLC6A9, SLC9A2, SNX2, SORCS1, SPATA6L, SPOPL, SRGAP1, SRPK3, ST6GALNAC6, STAB2, STIP1, SUN3, SYCP2, SYNGR2, SYT10, TBC1D26, TCF4, TEKT1, TERB2, THEM4, THOC1, TK1, TMEM132D, TMEM235, TMEM52B, TNNI3K, TOGARAM2, TRANK1, TRIM33, TRIM5, TRIM51, TSHZ3, TSLIG1, TSPAN9, TTC17, TTC39B, TTLL6, TUBA3C, TUBB8B, TYR, UBXN11, UNC5D, USP14, USP28, USP32, VAC14, VRTN, VSIG10L2, WDHD1, WDR86, YBX3, ZBP1, ZBTB7C, ZC3H4, ZEB2, ZHX3, ZIC1, ZIC4, ZMAT5, ZNF404, ZNF687, ZNF701, ZNF813, ZP2
Column: BLOODA_ADV-2023-012291-mmc2.xlsx-SUDHL4_SNV_replicate2-Gene

Genes (342): A2ML1, ABCC8, ABCD4, ACSS1, ACTN2, ADCK5, ADGRE5, AGA, AHNAK, ALPK3, AMZ1, ANKIB1, ANKRD31, ANKRD36C, ANXA3, ANXA6, ARFGEF3, ARHGAP8, ARMC2, ASB8, ASPHD1, ATP13A5, ATP2B4, ATP6V0A4, ATP6V0D2, B4GALT2, BAHD1, BCAR3, BECN2, BMP8A, BPI, C14orf39, C1orf21, C2CD3, CACNA1A, CALCR, CASP1, CATSPERD, CCDC102B, CCDC184, CCDC24, CCDC7, CD109, CDH3, CEP290, CEP85, CEP85L, CHCHD6, CHCT1, CHRNA2, CIMAP1C, CLEC17A, CLEC4A, CLYBL, CMBL, CNN3, COL24A1, COX10, CPSF1, CRACR2A, CRYGB, CRYGN, CSNK2A1, CTDSPL, CYFIP2, CYP11B2, CYP2S1, DAAM2, DAZAP1, DCN, DDX25, DERA, DHX35, DISC1, DLG2, DNAH12, DNAH7, DNMT1, DOCK9, DSP, DYNC1I1, EEF1A2, EIF2D, ELAPOR2, ENDOV, ENO3, EP400, EPHA2, EPHB2, ERBB3, ETV1, EWSR1, EXOC4, EYS, FAH, FAM186B, FAT4, FBXO39, FER, FGD4, FNTA, FPGT-TNNI3K, FRG2C, FRY, FSIP2, GAGE2E, GAPVD1, GDPD5, GML, GNA12, GNS, GPR135, GSDMA, GSTM2, GSTM4, GUCY1A2, GYG2, H1-5, H2AC16, H2AC6, H2BC15, H2BC4, H3C11, HDAC4, HHLA1, HTR1A, IDH3G, IGF1, IGFN1, IGSF8, IGSF9B, IKZF4, IL33, INTS1, ITGA2, ITGAE, ITGAX, ITPKA, ITPRIPL1, KANK1, KAZN, KCNH2, KCNH6, KCNJ18, KCNJ9, KCTD13, KDM7A, KIF21A, KLHL14, KRT18, KRT2, KRT74, KRT8, KRTAP13-3, KRTAP13-4, KRTAP20-2, L3HYPDH, LRFN1, LRIG3, LRRC14, LRRC27, LRRC46, LRRC72, LTF, LTK, MACF1, MATN4, MCCC1, MEGF8, MEX3C, MIER2, MOK, MRPL15, MTA3, MTMR6, MTRF1, MUC12, MUC19, MUC3A, MYCBP2, MYO5B, NAALADL1, NCKAP1, NDRG1, NDRG4, NPAS3, NR4A2, NRCAM, NRIP1, NRIP3, NRXN1, NRXN2, NUP153, NXPE2, ODAD4, OPA1, OR4X2, OR52E8, OR6C6, ORM1, ORM2, OSBPL8, OTOGL, PARP4, PCARE, PCDHA1, PCDHA10, PCDHA11, PCDHA2, PCDHA3, PCDHA4, PCDHA5, PCDHA6, PCDHA7, PCDHA8, PCDHA9, PDE1B, PFN1, PHF21B, PHLPP1, PIK3C3, PIK3CD, PIWIL3, PKD1L3, PLAAT1, PLEKHA5, PLEKHG3, PLIN4, PLS1, PLXNB3, POM121C, PPM1L, PPP1R1A, PRAMEF1, PRDM14, PRKCH, PRKDC, PRPF40B, PRR5-ARHGAP8, PRR5L, PRRC1, PSMD3, PTEN, PTGER3, PTPRE, PTPRF, PURB, PXDNL, RALYL, RAPGEF4, RASA1, RASSF5, RBPJL, RECQL4, RHPN1, RLIG1, RNASE9, RNF167, RPAP1, RPS15, RPS6KA2, RPSA, RUSF1, S1PR2, SCCPDH, SCEL, SCRN2, SEMA3A, SEMA3C, SH3BGRL3, SHANK3, SHISA5, SLC1A1, SLC22A14, SLC33A2, SLC44A3, SLC46A2, SLC6A11, SLC6A9, SLC9A2, SNX2, SORCS1, SPATA6L, SPOPL, SRGAP1, SRPK3, ST6GALNAC6, STAB2, STIP1, SUN3, SYCP2, SYNGR2, SYT10, TBC1D26, TCF4, TEKT1, TERB2, THEM4, THOC1, TK1, TMEM132D, TMEM235, TMEM52B, TNNI3K, TOGARAM2, TRANK1, TRIM33, TRIM5, TRIM51, TSHZ3, TSLIG1, TSPAN9, TTC17, TTC39B, TTLL6, TUBA3C, TUBB8B, TYR, UBXN11, UNC5D, USP14, USP28, USP32, VAC14, VRTN, VSIG10L2, WDHD1, WDR86, YBX3, ZBP1, ZBTB7C, ZC3H4, ZEB2, ZHX3, ZIC1, ZIC4, ZMAT5, ZNF404, ZNF687, ZNF701, ZNF813, ZP2
Column: BLOODA_ADV-2023-012291-mmc2.xlsx-SUDHL4_SNV_replicate2-HGNC_ID

Paper: PMC11699082 (part 2 of 2)
